Paper: PMC4247380 (part 1 of 2)
Source: Rummagene, which extracts columns of genes from supplementary tables. Genes are given as human symbols even where the study used another organism, and not in the table's order.

Column: mmc23.xls-expression_data_new2_txt-Name
Caption: Supplementary table 15
Genes (896): A1BG, A2M, ABCA1, ABCC1, ABI1, ABL1, ACACA, ACSL3, ACTA1, ACTB, ACTG1, ACTN1, ACTN4, ACTR2, ACVR1, ADAM15, ADAM22, ADAMTS1, ADAMTS4, ADCYAP1, ADRA1A, AGK, AGTPBP1, AHCY, AHSA1, AICDA, AIF1, AKAP7, AKT1, AKT2, ALAS1, ANKRD1, ANXA11, ANXA3, APCS, APLP1, APOA1, APOBEC1, APP, AR, ARG1, ARHGAP15, ARHGDIA, ARHGDIB, ARID5A, ARIH2, ARRB1, ASCC2, ASGR1, ATF1, ATF2, ATF3, ATF4, ATF7, ATN1, ATP1B1, ATP5F1C, ATP6V1B1, ATP6V1D, ATP9B, ATXN1, ATXN3, BAD, BAG6, BANK1, BATF, BATF3, BAX, BCAP31, BCAR1, BCCIP, BCL2A1, BCL3, BCL6, BCR, BECN1, BID, BLM, BLNK, BMF, BRCA1, BTK, BTRC, C1QA, C1QB, C1QC, C1R, C3, CA2, CACNA1A, CACNA2D1, CACNG2, CACYBP, CALM2, CAMP, CANX, CAP2, CASP1, CASP10, CASP3, CASP7, CASP8, CASP9, CAV1, CBL, CCDC47, CCL13, CCL15, CCL17, CCNB1, CCND1, CCND3, CCR3, CD14, CD1D, CD2, CD247, CD28, CD2AP, CD36, CD37, CD4, CD44, CD53, CD63, CD68, CD72, CD74, CD79A, CD79B, CD82, CD86, CD9, CD93, CDAN1, CDC27, CDC37, CDC42, CDC42SE2, CDH2, CDK1, CDK11B, CDK2, CDK4, CDKN1A, CDKN1B, CEBPA, CEBPB, CEBPD, CEBPE, CEBPG, CELA1, CENPB, CEP126, CFH, CFI, CFL1, CHD3, CHGB, CHST15, CIDEA, CIITA, CIT, CKLF, CLDN1, CLDN4, CLEC3B, CLEC4A, CLEC7A, CLPTM1L, CMTM2, CMTM3, COPA, COPB1, COPB2, COPS2, COPS3, COPS4, COPS5, COPS6, CORO1A, CPNE9, CR1, CRABP2, CREB1, CREB3, CREB5, CREBBP, CRELD2, CREM, CRISP3, CRK, CRKL, CRP, CRYBA2, CSF1R, CSF2, CSF2RB, CSF3R, CSK, CSNK2A1, CSNK2A2, CSNK2B, CSRP3, CST5, CTLA4, CTNNB1, CTRB1, CTSB, CTSG, CTSL, CTSS, CUL1, CUL3, CUL4A, CXCL13, CXCL16, CXCL8, CXCL9, CXCR3, CXCR4, CYBB, DAB1, DAPP1, DCTN1, DDAH2, DDB1, DDIT3, DDIT4, DDOST, DERL1, DERL2, DFFA, DHFR, DLG2, DLG3, DLG4, DOCK8, DOK1, DOK2, DPP4, DUOX2, DYNC1H1, DYNLL1, DYSF, ECEL1, ECHS1, EDEM1, EDF1, EEF1A1, EEF1D, EEF1G, EGFR, EGR1, EIF3A, EIF3G, EIF3I, EIF5A, EIF6, ELANE, ELAVL1, ELF1, ELK1, ELK3, ENO1, EP300, EPHA2, EPOR, ERBB2, ERBB3, ERG, ERG28, ERMP1, ESM1, ESR1, ETS1, ETS2, ETV6, EVI2A, EVL, EWSR1, EZR, F10, F5, FAP, FAS, FASLG, FBN1, FBN3, FBXO6, FCAR, FCER1G, FCGR1A, FCGR2A, FCGR2B, FCGR3A, FES, FGD2, FGF2, FGFR1, FHL1, FHL2, FLI1, FLNC, FLOT1, FLRT3, FLT3, FMNL1, FN1, FNTA, FOS, FOSL2, FURIN, FXYD5, FYN, GAB1, GAB2, GABRA5, GADD45A, GADD45B, GADD45G, GADD45GIP1, GAP43, GAPDH, GATA1, GATA4, GCH1, GDF9, GFRA1, GGA3, GHR, GIT2, GJA1, GLRX3, GMNN, GNB1, GNB2, GNGT2, GNL2, GOPC, GP6, GPS1, GRAP2, GRB2, GREM1, GRIA3, GRN, GRXCR1, GSK3B, GSN, GTF2E2, GTF2F1, GTF2F2, GZMB, GZMM, H2BC13, H4C15, HAGH, HAMP, HCK, HCLS1, HDAC1, HDAC3, HDAC4, HDAC5, HDAC6, HDAC7, HDAC9, HERC1, HERC6, HGF, HIPK3, HIVEP1, HK2, HLA-DMA, HLA-DMB, HLA-DQA1, HLA-DQB1, HLA-DRA, HLA-DRB1, HLA-DRB5, HM13, HMGB1, HNF1A, HNRNPD, HNRNPK, HOXA10, HOXA9, HOXC8, HP, HPD, HRG, HSP90AA1, HSP90AB1, HSP90B1, HSPA1A, HSPA4, HSPA8, HSPB1, HSPD1, ICAM1, ICAM3, ICAM5, IFNAR1, IFNG, IFNGR2, IFRD1, IGF2R, IGSF21, IKBKB, IKBKE, IKBKG, IL1B, IL1R2, IL2, IL2RB, IL4R, IL6ST, IL7R, ILDR2, IMMT, INHBB, INMT, INPP5D, INPPL1, INSR, IPO5, IQCB1, IQGAP1, IRAK1, IRF1, IRF2, IRF3, IRF8, IRS1, ISG15, ITCH, ITGA4, ITGAL, ITGAM, ITGAX, ITGB1, ITGB2, ITPR1, JAK1, JAK2, JAK3, JUN, JUNB, JUND, KCNS3, KDM5B, KHDRBS1, KIF22, KIT, KLK3, KNG1, KPNA2, KPNA6, KPNB1, KRT18, KY, LAMP1, LAP3, LAPTM5, LAT, LCK, LCP1, LCP2, LMNA, LMNB1, LNX1, LRIF1, LRP1, LRRC59, LSM1, LTBP1, LY86, LY96, LYN, MACF1, MAF, MAFB, MAOA, MAP2K4, MAP3K1, MAP3K3, MAP3K4, MAP4K1, MAPK1, MAPK10, MAPK14, MAPK3, MAPK7, MAPK8, MAPK8IP3, MAPK9, MASP1, MAVS, MAZ, MBOAT7, MCL1, MDFI, MDK, MDM2, MDM4, MED31, MEF2C, MEOX2, MEP1A, MET, MIDN, MLH1, MME, MMP1, MMP13, MMP14, MMP16, MMP2, MMP3, MMP9, MPDZ, MS4A1, MS4A2, MUC1, MUSTN1, MX1, MYBPC1, MYC, MYD88, MYO1F, MYO5A, MYOC, MYOD1, MYOG, NABP1, NACA, NCF2, NCF4, NCK1, NCKAP1L, NCOA1, NCOA2, NCOA3, NCOA6, NCOR2, NEDD4, NEDD4L, NEFM, NELFB, NFATC2, NFE2L2, NFIL3, NFKB1, NFKB2, NFYA, NOS1, NOS2, NOTCH1, NPC1, NPM1, NPY, NR1H2, NR3C1, NRBP1, NSA2, NSF, NSG1, NTRK1, NTRK3, NTS, NUBP1, NUCB2, NUCLEOLIN, ONECUT1, OPTN, OTUB1, OTULINL, P2RY6, PAG1, PAK1, PAK2, PAN2, PARP1, PATJ, PCBP1, PCLAF, PCNA, PDCL3, PDE6B, PDGFRB, PDHB, PDLIM1, PDPK1, PECAM1, PIAS1, PIAS2, PIK3CG, PIK3R1, PIK3R2, PILRB, PIM1, PIP5K1B, PKM, PLAC8, PLAT, PLAU, PLAUR, PLCG1, PLCG2, PLD4, PLEK, PLEKHO1, PLG, PML, PMPCB, POT1, PPA1, PPARA, PPID, PPP1CA, PPP1CC, PPP3CA, PRAM1, PRKACA, PRKAR1A, PRKAR2A, PRKCA, PRKCB, PRKCD, PRKCE, PRKCG, PRKCI, PRKCQ, PRKCSH, PRKDC, PRKN, PRNP, PRPF8, PRTN3, PSAT1, PSMA3, PSMC4, PSMC5, PSMD13, PSME3, PTGER4, PTGES3, PTK2, PTK2B, PTN, PTPN11, PTPN18, PTPN5, PTPN6, PTPRC, PTPRH, PTPRK, PTPRO, PTX3, PXN, PYCARD, PYGL, RAB32, RABAC1, RABEP1, RAC1, RAC2, RACK1, RAD21, RAI1, RAN, RANBP1, RANBP9, RAP2A, RAPGEF1, RARA, RASA1, RASA3, RASD1, RB1, RBM48, RELA, REPS1, RET, RGS2, RHOC, RHOQ, RIDA, RIF1, RNF14, RPL10, RPS2, RPS6KA2, RRAD, RRP12, RTKN, RUNX1, RUNX2, RXRA, SASH3, SDC1, SDC2, SEL1L, SEMA6A, SERPINA1, SERPINA3, SERPINA5, SERPINB2, SERPINB6, SERPINE1, SET, SF3A3, SGCD, SGTA, SH3GL1, SH3GL2, SH3GLB1, SH3KBP1, SHC1, SIRT1, SIRT7, SKAP1, SKAP2, SKP1, SLA, SLC15A3, SLC25A6, SLC4A1, SLC4A8, SLC7A6OS, SLC7A7, SLC9A1, SLITRK3, SLPI, SMAD2, SMAD3, SMAD4, SMAD9, SMAGP, SMARCA4, SMARCD1, SMURF1, SMURF2, SNCA, SOCS1, SOCS3, SOD2, SOS1, SP1, SPI1, SPINT1, SPP1, SPTBN1, SQSTM1, SRA1, SRC, SRF, SRP54, SRPK2, SSR1, STAT1, STAT3, STAT6, STING1, STK24, STMN4, STT3A, STT3B, STX12, STX4, STXBP2, SUMO1, SUMO2, SUMO3, SUMO4, SURF4, SVIL, SYK, SYNCRIP, SYNE4, SYT4, TAB1, TACSTD2, TAF1, TAFA4, TAGLN, TBP, TCF3, TCF4, TCF7L2, TCL1A, TDG, TEAD1, TEC, TEK, TENT5A, TERF1, TGFBR1, TGM1, TGM2, THBD, THBS1, TIMP1, TJP1, TLE1, TLN2, TLR1, TLR10, TLR2, TLR7, TLR9, TMEM140, TMEM176A, TNFRSF1A, TNIK, TNK2, TNNC1, TOP1, TOP2A, TP53, TPM2, TRAF2, TRAF6, TRAT1, TRIM28, TRIM63, TRIP10, TRIP13, TRIP6, TRMT2A, TRPC1, TRPC3, TRPC4, TRPC5, TRPC6, TRPC7, TRPV4, TSC22D3, TSG101, TSLP, TSPO, TUBA1A, TUBB, TUBB2A, TUBB2B, TUBB6, TXN, TXNDC11, TYK2, TYROBP, U2AF2, UBA1, UBA52, UBB, UBC, UBD, UBE2D1, UBE2I, UBE4B, UBQLN1, UBQLN2, UBQLN4, UBR1, UHRF2, UNC119, UNC93B1, USP4, USP53, VAV1, VCAM1, VCP, VDAC3, VDR, VHL, VIM, VIP, VKORC1, VLDLR, WAS, WDR12, WNK4, XRCC6, YIPF5, YTHDC1, YWHAB, YWHAE, YWHAH, YWHAQ, ZAP70, ZBTB16, ZBTB17, ZBTB48, ZFYVE9, ZNF135, ZNF579

Column: mmc32.xls-anatomy_related-nameA
Caption: Supplementary table 24
Genes (250): ABAT, ADARB1, ADCYAP1, ADM, AGER, AGRP, AGT, AGTR2, AKT1, APP, AVP, BACE1, BCR, BDKRB1, BDKRB2, BDNF, BMP7, CALCA, CALM1, CAMK2A, CAP1, CBS, CCK, CCL13, CCR1, CCR3, CCR5, CCR6, CD14, CD2, CD28, CD4, CD40, CD40LG, CD74, CD80, CD86, CHRNA9, CLU, CNR1, CNTN1, CNTNAP1, COL4A2, CRH, CRHR1, CRP, CSF2, CSF3, CSNK2A2, CX3CL1, CX3CR1, CXCL12, CXCL2, CXCL8, CXCR2, CXCR3, CXCR4, CXCR5, CYP2B6, CYP3A4, CYSLTR2, DLG1, DLG2, DLG4, DNM2, DPP4, DRD1, DRD2, EDN1, EDNRA, EFNB1, EGF, EGFR, ENPEP, EPHB1, EPO, F2R, F2RL1, FAAH, FGF8, FGFR1, FN1, FOS, FPR1, GABRG1, GAL, GALR1, GAST, GDNF, GH1, GHRH, GHRL, GLS, GNRH1, GPRASP1, GRIA2, GRIN1, GRIN2B, GRK2, GRK6, HERPUD1, HGF, HINT1, HLA-A, HMGB1, HNRNPD, HSF1, HTR1A, HTR3A, ICAM1, IFNA13, IFNB1, IFNG, IGF1, IL10, IL11, IL12A, IL17A, IL18, IL1A, IL1B, IL1RN, IL2, IL4, IL6, IL7, INS, IRF6, ITGA1, JUN, KCNIP3, KCNK2, KDR, KNG1, LEP, LGALS1, LIF, LRP8, MAPK1, MAPK14, MAPK3, MAPK8, MC1R, MECP2, MEFV, MIF, MITF, MMP14, MMP2, MMP7, MMP9, MYD88, NFKB1, NGF, NLRP1, NOS1, NOS2, NOX1, NPFF, NPPA, NPY, NRG1, NTF3, NTRK1, NTS, NTSR1, OCA2, OCLN, OPRD1, OPRK1, OPRL1, OPRM1, OR2S2, OXT, P2RX3, P2RX4, P2RX7, P2RY2, PARP1, PDCD1, PDZD2, PENK, PICK1, PIK3CB, PKD1, PKD2, PKLR, PLD2, PNOC, POMC, POU4F1, PPP1R9B, PRKACA, PRKCA, PRKCE, PRKCG, PRL, PROK1, PROK2, PROKR1, PRSS12, PTEN, PTGDS, PTGER1, PTGER2, PTGIR, PTGS1, PTGS2, PTH, RAB5A, REST, RHOB, ROS1, RUNX1, RUNX3, S100A10, S100A8, SLC6A3, SLC6A4, SP1, SPI1, SPTLC2, SST, STAT1, TAC1, TACR1, TACR3, TAP1, TGFB1, TLR3, TLR4, TMPO, TNF, TNFRSF11A, TNFRSF1A, TNFSF11, TP53, TPSD1, TRH, TRPC3, TRPV1, TRPV2, TXN, UMOD, USF1, VAMP1, VIM, VIP, VSIG2, ZIC2

Column: mmc32.xls-anatomy_related-nameB
Caption: Supplementary table 24
Genes (260): ABAT, ADAMTS4, AGTR1, AKAP12, AKT1, ALB, ARC, ARRB2, ASIC3, ASIP, ATF2, ATF3, AVP, B3GAT1, BACE1, BAD, BDKRB1, BDNF, CALCA, CALCRL, CAMK2A, CCK, CCL13, CCL2, CCL20, CCL3L3, CCL5, CCR2, CD36, CD40, CD40LG, CD58, CD59, CD80, CD86, CGA, CHAT, CNR1, COQ10A, CREB1, CRH, CRP, CRYGS, CTLA4, CX3CR1, CXCL10, CXCL13, CXCL3, CXCL8, CXCR1, CXCR2, CXCR4, CYP2E1, CYP3A5, DLG2, DLG3, DLG4, DPP4, ECM1, EDN3, EDNRB, EFNB1, EFNB2, EGF, EGFR, ELANE, EPHB1, F2RL1, FEZ1, FLNA, FMR1, FN1, FOS, GABRG1, GAL, GAP43, GAST, GCG, GDF15, GH1, GHR, GHSR, GJA1, GNRH1, GNRHR, GRIA1, GRIN1, GRIN2A, GRIN2B, GRIP1, GRM5, GRM7, GTPBP4, HGF, HHIP, HINT1, HLA-B, HMOX1, HSD3B2, ICAM1, IFNA13, IFNG, IGF1, IGFBP3, IL10, IL12A, IL16, IL1A, IL1B, IL2, IL4, IL6, INS, ISYNA1, ITGAL, ITGAM, JAK2, JPH2, JUN, KCND2, KCNJ3, KDR, KNG1, KRT16, LAMA1, LEP, LY96, MAPK1, MAPK14, MAPK3, MC1R, MC3R, MC4R, MIF, MME, MMP1, MMP12, MMP13, MMP2, MMP9, MPZ, MRAP, NDEL1, NFKB1, NGF, NGFR, NISCH, NME8, NOS1, NOS2, NPR1, NPY, NPY1R, NRGN, NTRK1, NTRK2, NTRK3, ODC1, OPRK1, OPRL1, OPRM1, OSM, OXT, P2RX1, P2RX3, P2RX4, P2RX7, PARP1, PDCD1LG2, PDGFRB, PDYN, PENK, PER2, PGC, PIK3CB, PIK3CD, PLA2G4A, PLAT, PLD2, PNOC, POMC, POU4F1, PPP1R1B, PPP1R9B, PRKACA, PRKCE, PRKCG, PRL, PROK2, PROKR1, PSD, PSTPIP1, PTAFR, PTGDR2, PTGER1, PTGER2, PTGES, PTGS1, PTGS2, PTPRG, PTPRM, PYY, RELA, REST, RGS17, RUNX1, RUNX3, S100A1, S100A9, SCN10A, SCN11A, SCN2A, SCN2B, SCN3A, SCN8A, SCN9A, SELENOP, SELL, SERPINE1, SIGMAR1, SLC12A2, SLC12A5, SLC6A4, SLC6A7, SORBS1, SORT1, SP3, SPP1, SPTLC1, SRC, SST, STAT1, STAT3, STAT4, TAC1, TAC3, TACR1, TGFBR2, TH, TIMP1, TJP1, TLR2, TLR4, TNF, TNFRSF11A, TNFRSF1A, TNFRSF1B, TNFSF11, TP53INP2, TRH, TRPA1, TRPV1, TRPV4, UGT2B7, VCAM1, VEGFA, VIP, VTA1, VTN, YY1

Column: mmc11.xls-docs_per_interaction_txt-Name; mmc24.xls-Sheet1-Name; mmc12.xls-first_mentioned-Gene
Caption: Supplementary table 3
Genes (575): A2M, ABAT, ABCB1, ABCC2, ABCC4, ACE, ADAMTS4, ADARB1, ADCY2, ADCYAP1, ADM, ADORA1, ADRA2C, AGER, AGRP, AGT, AGTR1, AGTR2, AKAP12, AKT1, ALB, ALOX5, ANG, ANK3, APC, APP, AQP1, AQP4, ARC, ARRB2, ASIC3, ASIP, ATF2, ATF3, ATP1A2, ATRN, ATXN2, AVP, B3GAT1, BACE1, BAD, BCR, BDKRB1, BDKRB2, BDNF, BMAL1, BMP7, BRAF, BSG, CA2, CACNA1A, CALCA, CALCRL, CALM1, CALM2, CAMK2A, CAMK4, CAP1, CASP1, CASP3, CBS, CCK, CCKBR, CCL13, CCL2, CCL20, CCL25, CCL3L3, CCL4, CCL5, CCR1, CCR2, CCR3, CCR5, CCR6, CCR9, CD14, CD2, CD28, CD36, CD4, CD40, CD40LG, CD44, CD58, CD59, CD74, CD80, CD86, CFTR, CGA, CHAT, CHKB, CHRNA9, CLU, CMKLR2, CNR1, CNTN1, CNTNAP1, COL1A1, COL4A2, COMT, COQ10A, CPOX, CREB1, CRH, CRHR1, CRP, CRYGS, CSF2, CSF3, CSNK2A2, CSNK2B, CSPG5, CTBS, CTLA4, CTSB, CX3CL1, CX3CR1, CXCL10, CXCL12, CXCL13, CXCL2, CXCL3, CXCL5, CXCL8, CXCL9, CXCR1, CXCR2, CXCR3, CXCR4, CXCR5, CYP2B6, CYP2E1, CYP3A4, CYP3A5, CYSLTR2, DEAF1, DLG1, DLG2, DLG3, DLG4, DNM2, DPEP1, DPP4, DRD1, DRD2, DSP, ECM1, EDN1, EDN3, EDNRA, EDNRB, EFNB1, EFNB2, EGF, EGFR, EGR1, EIF2AK3, ELANE, ENG, ENPEP, EPHB1, EPO, F11R, F2R, F2RL1, FAAH, FASLG, FCGR3B, FEZ1, FGF8, FGFR1, FLNA, FMR1, FN1, FOS, FOSL1, FPR1, FSIP1, GABRB3, GABRG1, GAL, GALR1, GAP43, GAST, GATA3, GCG, GCH1, GDF15, GDNF, GEM, GFAP, GH1, GHR, GHRH, GHRL, GHSR, GJA1, GLP1R, GLS, GNAZ, GNRH1, GNRHR, GPM6A, GPR65, GPRASP1, GPT, GRIA1, GRIA2, GRIA3, GRIN1, GRIN2A, GRIN2B, GRIN3A, GRIP1, GRK2, GRK6, GRM3, GRM5, GRM7, GRP, GSK3B, GTPBP4, HERPUD1, HGF, HHIP, HINT1, HK1, HLA-A, HLA-B, HMGB1, HMOX1, HNRNPD, HSD3B2, HSF1, HTR1A, HTR1D, HTR3A, ICAM1, IFNA13, IFNB1, IFNG, IGF1, IGFBP3, IL10, IL11, IL12A, IL13, IL16, IL17A, IL18, IL1A, IL1B, IL1R1, IL1RN, IL2, IL23A, IL3, IL33, IL33R, IL4, IL6, IL6R, IL6ST, IL7, INS, IQCJ, IRF1, IRF6, ISYNA1, ITGA1, ITGAL, ITGAM, ITGB2, JAK2, JPH2, JUN, KCND2, KCNIP3, KCNJ3, KCNK2, KDR, KIR3DL1, KNG1, KRT16, LAMA1, LEP, LGALS1, LIF, LPL, LPP, LRP8, LTC4S, LY96, MAOB, MAP2K1, MAP3K15, MAPK1, MAPK14, MAPK3, MAPK8, MC1R, MC3R, MC4R, MECP2, MEFV, MIF, MITF, MME, MMP1, MMP12, MMP13, MMP14, MMP2, MMP3, MMP7, MMP9, MPZ, MRAP, MRGPRX1, MT1E, MTHFR, MYD88, NCOR2, NDEL1, NEUROD1, NF1, NFE2L2, NFKB1, NFKBIA, NGF, NGFR, NISCH, NKX2-5, NLRP1, NLRP3, NME8, NNAT, NOS1, NOS2, NOS3, NOX1, NPAS2, NPB, NPBWR1, NPFF, NPFFR2, NPPA, NPR1, NPVF, NPW, NPY, NPY1R, NQO1, NR1I2, NR4A2, NRG1, NRGN, NSA2, NSF, NT5E, NTF3, NTRK1, NTRK2, NTRK3, NTS, NTSR1, OASL, OCA2, OCLN, ODC1, OPRD1, OPRK1, OPRL1, OPRM1, OR2S2, OSM, OXT, OXTR, P2RX1, P2RX3, P2RX4, P2RX7, P2RY2, PARP1, PAX3, PCSK2, PDCD1, PDCD1LG2, PDGFB, PDGFRB, PDIA3, PDYN, PDZD2, PEBP1, PENK, PER2, PGC, PICK1, PIK3CB, PIK3CD, PIK3R1, PKD1, PKD2, PKLR, PKP2, PLA2G4A, PLAT, PLCB1, PLCG1, PLD2, PLPP1, PNOC, POMC, POU4F1, PPARA, PPARD, PPIA, PPP1R1B, PPP1R9B, PRF1, PRKACA, PRKCA, PRKCE, PRKCG, PRL, PROK1, PROK2, PROKR1, PRSS1, PRSS12, PSD, PSEN1, PSENEN, PSTPIP1, PTAFR, PTEN, PTGDR2, PTGDS, PTGER1, PTGER2, PTGES, PTGFR, PTGIR, PTGS1, PTGS2, PTH, PTPRG, PTPRM, PTPRQ, PYY, QRFPR, RAB5A, RACK1, RAMP1, RAPGEF3, REL, RELA, REST, RET, RGS17, RGS9, RHOA, RHOB, ROCK2, ROS1, RUNX1, RUNX3, S100A1, S100A10, S100A4, S100A8, S100A9, SCN10A, SCN11A, SCN2A, SCN2B, SCN3A, SCN4A, SCN5A, SCN8A, SCN9A, SELENOP, SELL, SERPINE1, SH2B3, SIGMAR1, SLC10A2, SLC12A2, SLC12A5, SLC1A3, SLC6A3, SLC6A4, SLC6A7, SLC8A3, SORBS1, SORT1, SP1, SP3, SPI1, SPINK1, SPP1, SPR, SPTLC1, SPTLC2, SRC, SRGN, SRP72, SST, SSTR1, STAT1, STAT3, STAT4, STAT6, STEAP4, SYT17, SYT9, TAC1, TAC3, TAC4, TACR1, TACR3, TAP1, TF, TGFB1, TGFBR2, TH, TIMP1, TIMP2, TJP1, TLR2, TLR3, TLR4, TMPO, TNF, TNFRSF10D, TNFRSF11A, TNFRSF1A, TNFRSF1B, TNFSF11, TP53, TP53INP2, TPSD1, TRAF3IP2, TRH, TRPA1, TRPC3, TRPV1, TRPV2, TRPV3, TRPV4, TXN, TYR, TYRP1, UCN, UGT1A3, UGT2B28, UGT2B7, UMOD, USF1, USF2, VAMP1, VCAM1, VEGFA, VGF, VIM, VIP, VSIG2, VTA1, VTN, VWF, YY1, ZBP1, ZIC2

Column: mmc27.xls-NP_nodes_vs_IP_nodes-Gene_Name
Caption: Supplementary table 19
Genes (192): ADCYAP1, ADORA1, AGT, AKT1, AQP1, ARC, ASIC3, ATF3, BDKRB1, BDKRB2, BDNF, BMAL1, BMP7, CALCA, CAMK2A, CAP1, CASP1, CBS, CCL13, CCL2, CCL3L1, CCL5, CCR2, CCR5, CHRNA9, CNR1, CREB1, CRH, CSNK2A2, CX3CL1, CX3CR1, CXCL10, CXCL8, CXCR1, CXCR2, CXCR3, CXCR4, CYSLTR2, DLG1, DLG2, DLG3, DLG4, EDN1, EFNB1, EFNB2, EGR1, EPHB1, EPO, F11R, F2RL1, FGFR1, FOS, FOSL1, GAL, GFAP, GLS, GPR65, GRIA1, GRIA2, GRIN1, GRIN2A, GRIN2B, GRIP1, GRK2, HGF, HMOX1, IFNB1, IFNG, IL10, IL18, IL1A, IL1B, IL1R1, IL4, IL6, IL6R, IL6ST, JAK2, JUN, KCND2, KCNIP3, KNG1, LEP, LGALS1, LIF, LPL, MAPK1, MAPK14, MAPK3, MAPK8, MMP9, MPZ, NFE2L2, NFKB1, NFKBIA, NGF, NGFR, NNAT, NOS1, NOS2, NOS3, NOX1, NPAS2, NPB, NPBWR1, NPFF, NPR1, NPW, NPY, NRGN, NSA2, NSF, NT5E, NTF3, NTRK1, NTRK2, NTSR1, OCLN, OPRK1, OPRL1, OPRM1, P2RX1, P2RX3, P2RX4, P2RX7, P2RY2, PDYN, PDZD2, PENK, PICK1, PIK3CB, PIK3CD, PKLR, PLA2G1B, PLA2G4A, PLPP1, PNOC, POMC, PRF1, PRKACA, PRKCA, PRKCE, PRKCG, PROK1, PROK2, PROKR1, PSD, PTAFR, PTGER1, PTGER2, PTGFR, PTGIR, PTGS2, RAPGEF3, RELA, REST, RET, ROCK2, RUNX1, S100A10, SCN10A, SCN2A, SCN9A, SLC12A2, SLC12A5, SLC8A3, SP1, SP3, SRC, SRP72, STAT1, STAT3, SYT9, TAC3, TACR1, TACR3, TAP1, TJP1, TLR3, TNF, TNFRSF1A, TNFRSF1B, TP53INP2, TRAF3IP2, TRPA1, TRPV1, TRPV3, TRPV4, VAMP1, VEGFA, VGF, VIP

Column: mmc28.xls-vs_General_pain-Name; mmc28.xls-vs_iRefIndex-Name
Caption: Supplementary table 20
Genes (119): ADCYAP1, ADORA1, AGT, ATF3, BDKRB1, BDNF, BMAL1, BMP7, CALCA, CAMK2A, CCL13, CCR2, CHRNA9, CREB1, CRH, CX3CL1, CX3CR1, CXCR4, DLG2, DLG3, DLG4, EDN1, EFNB1, EFNB2, EPHB1, EPO, F2RL1, FGFR1, FOS, GAL, GPR65, GRIA1, GRIA2, GRIN1, GRIN2A, GRIN2B, GRIP1, HGF, IFNB1, IL10, IL1B, IL1R1, IL4, IL6, IL6R, JAK2, JUN, KCNIP3, KNG1, LGALS1, LIF, MAPK1, MAPK14, MAPK8, MMP9, MPZ, NFKB1, NFKBIA, NGF, NGFR, NNAT, NOS1, NOS2, NPAS2, NPB, NPBWR1, NPW, NPY, NRGN, NSF, NT5E, NTF3, NTRK1, NTRK2, OCLN, OPRK1, OPRL1, OPRM1, P2RX1, P2RX3, P2RX4, P2RX7, P2RY2, PDYN, PDZD2, PENK, PIK3CB, PLA2G1B, PLA2G4A, PNOC, POMC, PRKACA, PRKCA, PRKCG, PTAFR, PTGFR, PTGS2, REST, RET, ROCK2, RUNX1, S100A10, SCN10A, SCN9A, SLC12A2, SLC12A5, SLC8A3, TACR1, TAP1, TJP1, TLR3, TNF, TNFRSF1A, TNFRSF1B, TRPA1, TRPV1, TRPV3, VGF, VIP

Column: mmc29.xls-vs_General_Pain-Name; mmc29.xls-vs_iRefIndex-Name
Caption: Supplementary table 21
Genes (148): ADCYAP1, ADORA1, AGT, AKT1, AQP1, ARC, ASIC3, BDKRB1, BDKRB2, BDNF, BMAL1, CALCA, CAMK2A, CAP1, CASP1, CBS, CCL2, CCL3L3, CCL5, CCR2, CCR5, CNR1, CREB1, CRH, CSNK2A2, CX3CL1, CX3CR1, CXCL10, CXCL8, CXCR1, CXCR2, CXCR3, CXCR4, CYSLTR2, DLG1, DLG4, EDN1, EFNB1, EFNB2, EGR1, EPHB1, F11R, F2RL1, FOS, FOSL1, GFAP, GLS, GPR65, GRIA1, GRIA2, GRIN1, GRIN2A, GRIN2B, GRK2, HGF, HMOX1, IFNG, IL10, IL18, IL1A, IL1B, IL4, IL6, IL6R, IL6ST, KCND2, KNG1, LEP, LPL, MAPK1, MAPK14, MAPK3, NFE2L2, NFKB1, NGF, NGFR, NOS1, NOS2, NOS3, NOX1, NPAS2, NPB, NPBWR1, NPFF, NPR1, NPW, NSA2, NSF, NT5E, NTRK1, NTSR1, OPRK1, OPRL1, OPRM1, P2RX3, P2RX7, PDYN, PDZD2, PENK, PICK1, PIK3CB, PIK3CD, PKLR, PLA2G4A, PLPP1, PNOC, POMC, PRF1, PRKACA, PRKCA, PRKCE, PRKCG, PROK1, PROK2, PROKR1, PSD, PTGER1, PTGER2, PTGIR, PTGS2, RAPGEF3, RELA, RET, RUNX1, S100A10, SCN10A, SCN2A, SCN9A, SP1, SP3, SRC, SRP72, STAT1, STAT3, SYT9, TAC3, TACR3, TJP1, TNF, TNFRSF1B, TP53INP2, TRAF3IP2, TRPA1, TRPV1, TRPV3, TRPV4, VAMP1, VEGFA

Column: mmc31.xls-Brain-Gene
Caption: Supplementary table 23
Genes (198): ABAT, ADARB1, ADCYAP1, ADM, AGRP, AGT, AGTR1, AKAP12, AKT1, APP, ARC, ASIC3, ATF2, ATF3, AVP, B3GAT1, BACE1, BDKRB2, BDNF, CALCA, CAMK2A, CCK, CCL13, CCL5, CCR2, CCR5, CD14, CD40, CD40LG, CGA, CHAT, CNR1, CNTNAP1, COL4A2, CREB1, CRH, CRYGS, CX3CR1, CXCL12, CXCL2, CXCR4, CYP2E1, DLG1, DLG2, DLG4, DRD1, DRD2, EDN1, EDNRA, EDNRB, EFNB2, ENPEP, EPHB1, EPO, F2R, FAAH, FEZ1, FGFR1, FMR1, FN1, FOS, GABRG1, GAL, GALR1, GAP43, GAST, GDNF, GH1, GHRH, GHRL, GHSR, GNRH1, GPRASP1, GRIA1, GRIA2, GRIN1, GRIN2A, GRIN2B, GRIP1, GRM5, GRM7, GTPBP4, HGF, HINT1, HMOX1, HNRNPD, HTR1A, HTR3A, ICAM1, IFNB1, IFNG, IGF1, IL10, IL1A, IL1B, IL6, JAK2, JUN, KCND2, KCNJ3, KCNK2, LAMA1, LIF, LRP8, MAPK1, MAPK14, MAPK3, MC3R, MC4R, MECP2, NDEL1, NFKB1, NGF, NGFR, NLRP1, NOS1, NOS2, NPFF, NPY, NPY1R, NRGN, NTF3, NTRK1, NTRK2, NTRK3, NTS, NTSR1, OCLN, ODC1, OPRD1, OPRK1, OPRL1, OPRM1, OXT, P2RX1, P2RX3, P2RX4, P2RX7, PDYN, PDZD2, PENK, PICK1, PIK3CB, PLA2G4A, PLAT, PNOC, POMC, POU4F1, PPP1R1B, PPP1R9B, PRKACA, PRKCA, PRKCE, PRKCG, PRL, PROK2, PSD, PTAFR, PTGER2, PTPRG, PTPRM, REST, ROS1, RUNX1, RUNX3, S100A10, SCN10A, SCN2B, SCN8A, SELENOP, SLC12A5, SLC6A3, SLC6A4, SLC6A7, SORBS1, SORT1, SP3, SPI1, SST, STAT1, TAC1, TACR1, TGFB1, TH, TJP1, TLR3, TLR4, TNF, TP53INP2, TRH, TRPV1, TRPV2, UMOD, USF1, VIM, VIP, VTA1, YY1

Column: mmc31.xls-Spine-Gene
Caption: Supplementary table 23
Genes (171): ABAT, ADCYAP1, ADM, AGT, AKAP12, APP, ARC, ARRB2, ASIC3, ATF2, ATF3, AVP, BACE1, BDKRB2, BDNF, BMP7, CALCA, CAMK2A, CCK, CCL13, CCR2, CD14, CD40, CD40LG, CHAT, CHRNA9, CNR1, COL4A2, COQ10A, CREB1, CRH, CX3CL1, CX3CR1, CXCL2, CXCR4, CYP2E1, DLG1, DLG2, DLG3, DLG4, EDN1, EDNRA, EDNRB, EFNB1, EFNB2, EPHB1, EPO, FEZ1, FGFR1, FMR1, FN1, FOS, GABRG1, GAL, GAP43, GAST, GDNF, GHRH, GLS, GNRH1, GPRASP1, GRIA1, GRIA2, GRIN1, GRIN2A, GRIN2B, GRIP1, GRM5, GTPBP4, HGF, HINT1, HMOX1, IFNB1, IFNG, IL10, IL1B, IL4, IL6, JAK2, JUN, KCND2, KCNIP3, KCNK2, KNG1, LAMA1, LGALS1, LIF, MAPK1, MAPK14, MAPK3, MEFV, MMP9, NDEL1, NFKB1, NGF, NGFR, NOS1, NOS2, NOX1, NPPA, NPY, NRGN, NTRK1, NTRK2, NTRK3, NTS, NTSR1, OPRD1, OPRL1, OPRM1, OXT, P2RX3, P2RX4, P2RX7, PDYN, PDZD2, PENK, PIK3CB, PKD1, PKD2, PLA2G4A, PNOC, POMC, POU4F1, PPP1R1B, PPP1R9B, PRKACA, PRKCA, PRKCE, PRKCG, PRL, PROK2, PSTPIP1, PTAFR, PTGER1, PTGER2, PTGS2, REST, ROS1, RUNX1, RUNX3, S100A10, S100A8, S100A9, SCN10A, SIGMAR1, SLC12A2, SLC12A5, SLC6A4, SORBS1, SORT1, SRC, SST, STAT1, STAT4, TAC1, TAC3, TACR1, TACR3, TGFB1, TH, TLR2, TLR3, TLR4, TNF, TRPA1, TRPV1, TRPV4, VIM, VIP, VSIG2

Column: mmc31.xls-PNS-Gene
Caption: Supplementary table 23
Genes (140): ABAT, ADCYAP1, ADM, AGT, AKAP12, APP, ARC, ASIC3, ATF2, ATF3, AVP, BDNF, CALCA, CCK, CCL13, CCR2, CD40, CD40LG, CD59, CHAT, CNR1, COL4A2, CREB1, CRH, CX3CR1, CXCL2, CXCL8, CYP2E1, CYSLTR2, DLG1, DLG2, EDN1, EDNRA, EDNRB, EFNB2, EPHB1, EPO, F2RL1, FEZ1, FGFR1, FMR1, FN1, FOS, GABRG1, GAL, GAP43, GAST, GDNF, GHRH, GNRH1, GPRASP1, GRIA1, GRIA2, GRIN1, GRIN2A, GRIN2B, GRIP1, GRM5, HGF, HINT1, HMOX1, HSD3B2, ICAM1, IFNG, IGF1, IL10, IL1B, IL6, JAK2, JUN, KCND2, KCNK2, KNG1, LAMA1, LIF, MAPK1, MAPK14, MPZ, NDEL1, NFKB1, NGF, NGFR, NOS2, NPPA, NPY, NRGN, NTRK1, NTRK2, NTRK3, NTS, NTSR1, OPRL1, OPRM1, OXT, P2RX3, P2RX7, P2RY2, PDZD2, PENK, PGC, PIK3CB, PLA2G4A, PNOC, POMC, POU4F1, PPP1R1B, PPP1R9B, PRKACA, PRKCA, PRKCE, PRL, PROK2, PROKR1, PTAFR, PTGER2, PTGS1, REST, ROS1, RUNX1, RUNX3, S100A10, SCN10A, SCN11A, SCN9A, SLC12A5, SLC6A4, SORBS1, SORT1, SST, TAC1, TGFB1, TH, TLR3, TNF, TNFRSF1A, TRH, TRPV1, VAMP1, VIM, VIP

Column: mmc31.xls-Immune-Gene
Caption: Supplementary table 23
Genes (104): BCR, BDKRB2, CALCA, CCL2, CCL20, CCL3L3, CCL5, CCR1, CCR3, CCR5, CCR6, CD2, CD28, CD36, CD4, CD40, CD40LG, CD58, CD80, CD86, CRH, CRP, CSF2, CSF3, CSNK2A2, CTLA4, CXCL10, CXCL8, CXCR1, CXCR2, CXCR3, CXCR4, DPP4, EDN1, ELANE, F2RL1, FPR1, GAST, GH1, GHR, GHRH, HERPUD1, HLA-A, HLA-B, HMGB1, ICAM1, IFNA13, IFNG, IGF1, IL10, IL11, IL12A, IL18, IL1A, IL1B, IL2, IL4, IL6, IL7, IRF6, ITGA1, ITGAL, ITGAM, JUN, MIF, MMP12, MMP2, MMP9, MRAP, NFKB1, NGF, NTRK1, OPRM1, OSM, PDCD1, PDCD1LG2, PKLR, PNOC, POMC, PRL, PROK2, PROKR1, PTGS2, PTH, RELA, ROS1, SELL, SP1, SPI1, SST, STAT1, STAT3, TACR1, TAP1, TLR2, TLR4, TNF, TNFRSF11A, TNFSF11, TPSD1, TRH, TRPV1, VCAM1, YY1

Column: mmc22.xls-pain_genes_db_new2_txt-Name
Caption: Supplementary table 14
Genes (272): ABCB1, ACP3, ADCY5, ADCYAP1, ADM, ADORA1, ADORA2A, ADORA3, ADRA1D, ADRA2A, ADRA2C, ADRB2, AGER, ANXA1, APOE, AQP1, ARRB2, ASIC1, ASIC3, AVPR1A, BACE1, BBS1, BBS4, BDKRB1, BDKRB2, BDNF, CACNA1A, CACNA1B, CACNA1H, CACNB3, CACNG2, CALCA, CAMK2A, CASP1, CCKBR, CCL21, CCL5, CCR5, CCR7, CD14, CD38, CD4, CD40, CDK5, CDK5R1, CHRM2, CHRNA4, CHRNA5, CHRNA7, CHRNB2, CHRNB4, CNR1, CRIP2, CSF2, CSF2RB, CSK, CTSB, CXCR3, DAB1, DICER1, DISC1, DLG2, DLG4, DPP4, DRD1, DRD2, EDN1, EDNRA, EDNRB, EFNB1, EFNB2, EGR1, ESR1, ESR2, F2R, F2RL1, FAAH, FMR1, FSTL1, FYN, GABBR1, GABBR2, GABRB3, GABRG2, GABRR1, GAD2, GAL, GALR1, GALR2, GFAP, GJA1, GNAO1, GNAQ, GNAZ, GRIA1, GRIA2, GRIK1, GRIN1, GRIN2A, GRIN2B, GRIN2D, GRIN3A, GRK2, GRK3, GRK5, GRK6, GRM2, GRM5, GRN, GUCY1B1, HCN1, HCN2, HDAC4, HLA-DQB1, HMOX2, HRH1, HRH3, HTR1A, HTR1B, HTR2A, IAPP, IDO1, IFNG, IFNGR1, IKBKE, IL18, IL1R1, IL1RAP, IL33R, IL4, IL6, IL6ST, ITPR1, KCNA1, KCND2, KCNIP3, KCNJ3, KCNJ5, KCNJ6, KCNJ9, KCNK2, KCNK3, KIF1A, KIT, L1CAM, LAMA4, LEP, LEPR, LGALS1, LPAR3, LRP1, LYN, MAP2K1, MAP2K3, MAP3K8, MAPK1, MAPK10, MAPK3, MAPK8, MAPK9, MC1R, MIF, MME, MMP9, MYD88, NCAM1, NDN, NEDD4L, NF1, NFE2L2, NFKB1, NGF, NGFR, NLGN2, NMU, NMUR2, NOS1, NOS2, NOS3, NOX4, NPEPPS, NPPC, NPY, NPY1R, NR2C2, NR2F6, NT5E, NTF4, NTRK1, NTS, NTSR1, NTSR2, OPRD1, OPRK1, OPRL1, OPRM1, OSM, OXT, P2RX2, P2RX3, P2RY1, PAK5, PCSK6, PER1, PER2, PICK1, PIK3CG, PLCB1, PLCB3, PLCB4, PNOC, POMC, POR, PPP1R9B, PRKCA, PRKCB, PRKCD, PRKCE, PRKCG, PRKG1, PRLHR, PRNP, PRX, PTAFR, PTGDS, PTGER1, PTGER2, PTGER3, PTGES, PTGFR, PTGIR, PTH2, PTH2R, PTN, PTPN6, PTPRZ1, RAMP1, RELN, RET, RGS4, RGS9, RPS6KA3, RUNX1, S100A10, S100B, S1PR3, SHC1, SLC12A2, SLC12A6, SLC6A1, SLC6A2, SLC6A4, SOD2, SRR, STARD13, STK39, STX1A, TAC1, TACR1, TAMALIN, TH, TLR2, TLR3, TLR4, TNF, TNFRSF1A, TNFRSF1B, TRPV1, TRPV4, UCHL1, VIP, YY1

Column: mmc25.xls-Neuropathic_pain-nameA
Caption: Supplementary table 17
Genes (74): ADCYAP1, AGT, BDNF, BMAL1, BMP7, CALCA, CAMK2A, CCL13, CHRNA9, CRH, CX3CL1, CX3CR1, DLG2, DLG4, EDN1, EFNB1, EFNB2, EPHB1, EPO, F2RL1, FGFR1, GPR65, GRIA2, GRIN1, GRIN2B, HGF, IFNB1, IL10, IL1B, IL1R1, IL4, IL6, JUN, KCNIP3, KNG1, LGALS1, LIF, MAPK14, NFKB1, NGF, NGFR, NNAT, NOS1, NOS2, NPB, NPW, NPY, NRGN, NT5E, NTF3, NTRK1, OCLN, OPRK1, OPRM1, P2RX1, P2RX3, P2RX4, P2RX7, P2RY2, PDYN, PDZD2, PIK3CB, PNOC, PRKACA, PRKCA, PRKCG, ROCK2, RUNX1, S100A10, TAP1, TLR3, TNF, TNFRSF1A, TRPV1

Column: mmc25.xls-Neuropathic_pain-nameB
Caption: Supplementary table 17
Genes (76): ADORA1, ATF3, BDKRB1, BDNF, CALCA, CCR2, CREB1, CX3CL1, CX3CR1, CXCR4, DLG2, DLG3, DLG4, EFNB1, EFNB2, EPHB1, F2RL1, FOS, GAL, GRIA1, GRIA2, GRIN1, GRIN2A, GRIN2B, GRIP1, IL1B, IL6, IL6R, JAK2, MAPK1, MAPK14, MAPK8, MMP9, MPZ, NFKB1, NFKBIA, NGF, NOS1, NPAS2, NPBWR1, NPY, NSF, NTRK1, NTRK2, OPRK1, OPRL1, OPRM1, P2RX3, P2RX4, P2RX7, PDYN, PENK, PLA2G1B, PLA2G4A, POMC, PRKCG, PTAFR, PTGFR, PTGS2, REST, RET, SCN10A, SCN9A, SLC12A2, SLC12A5, SLC8A3, TACR1, TJP1, TNF, TNFRSF1A, TNFRSF1B, TRPA1, TRPV1, TRPV3, VGF, VIP

Column: mmc30.xls-Brain-nameA
Caption: Supplementary table 22
Genes (123): ABAT, ADARB1, ADCYAP1, ADM, AGRP, AGT, AKT1, APP, AVP, BACE1, BDKRB2, BDNF, CALCA, CALM1, CAMK2A, CCK, CCL13, CCR5, CD14, CD40, CLU, CNTNAP1, COL4A2, CRH, CX3CR1, CXCL12, CXCL2, DLG1, DLG2, DRD1, DRD2, EDN1, EDNRA, ENPEP, EPHB1, EPO, F2R, FAAH, FGFR1, FOS, GAL, GALR1, GAST, GDNF, GHRH, GHRL, GNRH1, GPRASP1, GRIA2, GRIN1, GRIN2B, HGF, HNRNPD, HTR1A, HTR3A, IFNB1, IFNG, IGF1, IL10, IL1A, IL1B, IL6, JUN, KCNK2, LIF, LRP8, MAPK1, MECP2, NFKB1, NGF, NLRP1, NOS1, NPFF, NPY, NTF3, NTRK1, NTS, NTSR1, OCLN, OPRD1, OPRK1, OPRL1, OPRM1, OXT, P2RX3, P2RX4, P2RX7, PDZD2, PENK, PICK1, PIK3CB, PNOC, POMC, POU4F1, PPP1R9B, PRKCA, PRKCE, PRKCG, PRL, PROK2, PTGER2, REST, ROS1, RUNX1, RUNX3, S100A10, SLC6A3, SLC6A4, SPI1, STAT1, TAC1, TACR1, TGFB1, TLR3, TLR4, TNF, TRH, TRPV1, TRPV2, UMOD, USF1, VIM, VIP

Column: mmc30.xls-Brain-nameB
Caption: Supplementary table 22
Genes (121): ABAT, AGTR1, AKAP12, AKT1, ARC, ASIC3, ATF2, ATF3, AVP, B3GAT1, BACE1, BDNF, CALCA, CAMK2A, CCK, CCL5, CCR2, CD40LG, CGA, CHAT, CNR1, CREB1, CRH, CRYGS, CXCR4, CYP2E1, DLG2, DLG4, EDNRB, EFNB2, EPHB1, FEZ1, FMR1, FN1, FOS, GABRG1, GAL, GAP43, GAST, GH1, GHSR, GNRH1, GRIA1, GRIN1, GRIN2A, GRIN2B, GRIP1, GRM5, GRM7, GTPBP4, HINT1, HMOX1, ICAM1, IGF1, IL1B, IL6, JAK2, KCND2, KCNJ3, LAMA1, MAPK14, MAPK3, MC3R, MC4R, NDEL1, NFKB1, NGF, NGFR, NOS1, NOS2, NPY, NPY1R, NRGN, NTRK1, NTRK2, NTRK3, ODC1, OPRL1, OPRM1, OXT, P2RX1, P2RX3, P2RX4, P2RX7, PDYN, PENK, PLA2G4A, PLAT, PNOC, POMC, POU4F1, PPP1R1B, PPP1R9B, PRKACA, PRKCE, PRL, PSD, PTAFR, PTPRG, PTPRM, REST, RUNX3, SCN10A, SCN2B, SCN8A, SELENOP, SLC12A5, SLC6A7, SORBS1, SORT1, SP3, SST, TH, TJP1, TLR4, TNF, TP53INP2, TRPV1, VIP, VTA1, YY1

Column: mmc30.xls-Spinal_cord-nameA
Caption: Supplementary table 22
Genes (106): ABAT, ADCYAP1, ADM, AGT, APP, AVP, BDKRB2, BDNF, BMP7, CALCA, CALM1, CAMK2A, CCK, CCL13, CD14, CD40, CHRNA9, CLU, COL4A2, CRH, CX3CL1, CXCL2, DLG1, DLG2, DLG4, EDN1, EDNRA, EFNB1, EPHB1, EPO, FGFR1, FOS, GAL, GAST, GDNF, GHRH, GLS, GPRASP1, GRIA2, GRIN1, GRIN2B, HGF, IFNB1, IFNG, IL10, IL1B, IL4, IL6, JUN, KCNIP3, KCNK2, KNG1, LGALS1, LIF, MAPK1, MAPK14, MAPK3, MEFV, NGF, NOS2, NOX1, NPPA, NPY, NTRK1, NTS, NTSR1, OPRD1, OPRL1, OPRM1, P2RX3, P2RX4, P2RX7, PDZD2, PENK, PIK3CB, PKD1, PKD2, PNOC, POMC, POU4F1, PPP1R9B, PRKACA, PRKCA, PRKCE, PRKCG, PRL, PROK2, PTGER2, PTGS2, REST, ROS1, RUNX1, RUNX3, S100A10, S100A8, SLC6A4, STAT1, TACR1, TACR3, TGFB1, TLR3, TLR4, TNF, TRPV1, VIM, VSIG2

Column: mmc30.xls-Spinal_cord-nameB
Caption: Supplementary table 22
Genes (108): ABAT, AKAP12, ARC, ARRB2, ASIC3, ATF2, ATF3, AVP, BACE1, BDNF, CALCA, CCK, CCR2, CD40LG, CHAT, CNR1, COQ10A, CREB1, CRH, CX3CR1, CXCR4, CYP2E1, DLG2, DLG3, EDNRB, EFNB1, EFNB2, EPHB1, FEZ1, FMR1, FN1, FOS, GABRG1, GAL, GAP43, GAST, GH1, GNRH1, GRIA1, GRIN1, GRIN2A, GRIN2B, GRIP1, GRM5, GTPBP4, HINT1, HMOX1, IL1B, IL6, JAK2, KCND2, LAMA1, MAPK14, MMP9, NDEL1, NFKB1, NGF, NGFR, NOS1, NOS2, NPY, NRGN, NTRK1, NTRK2, NTRK3, OPRL1, OPRM1, OXT, P2RX3, P2RX4, P2RX7, PDYN, PENK, PLA2G4A, POMC, POU4F1, PPP1R1B, PPP1R9B, PRKCE, PRKCG, PRL, PROK2, PSTPIP1, PTAFR, PTGER1, REST, RUNX3, S100A9, SCN10A, SIGMAR1, SLC12A2, SLC12A5, SORBS1, SORT1, SRC, SST, STAT4, TAC1, TAC3, TACR1, TH, TLR2, TLR4, TNF, TRPA1, TRPV1, TRPV4, VIP

Column: mmc30.xls-PNS-nameA
Caption: Supplementary table 22
Genes (80): ABAT, ADCYAP1, ADM, AGT, APP, BDNF, CALCA, CALM1, CCK, CCL13, CD40, CLU, COL4A2, CRH, CXCL2, CYSLTR2, DLG1, EDN1, EDNRA, EPHB1, EPO, F2RL1, FGFR1, GAL, GAST, GDNF, GHRH, GPRASP1, GRIA2, GRIN1, GRIN2B, HGF, IFNG, IL10, IL6, JUN, KCNK2, KNG1, LIF, MAPK1, MAPK14, NGF, NPPA, NPY, NRG1, NTRK1, NTS, NTSR1, OPRL1, OPRM1, P2RX3, P2RX7, P2RY2, PDZD2, PENK, PIK3CB, PNOC, POMC, POU4F1, PPP1R9B, PRKACA, PRKCA, PRKCE, PRL, PROK2, PROKR1, PTGER2, REST, ROS1, RUNX1, RUNX3, S100A10, SLC6A4, TGFB1, TLR3, TNF, TNFRSF1A, TRPV1, VAMP1, VIM
